Gene lists read by software from the paper's tables and supplementary files (Rummagene). Names were converted to human gene symbols, whatever the organism studied; row order is not kept.

Genes (1656): PSAP SLC16A3 ATOSA PDGFA FSAF1 RNF41 SASH1 ATN1 OLFML2A TUBB6 PTMA RRP9 BRPF1 NOL3 INHBA ARHGEF2 SDC4 SLU7 ITPRID2 GARRE1 TRAF4 MOB3A NABP1 IL6ST SLC12A4 SYNPO2L CALCOCO1 CERK WEE1 UTP3 CRTC3 PIP5K1C IFIT2 RGL1 RETREG1 S1PR1 LPAR4 CDKN2B TANK RGMB SIM1 CNN2 TTC7A LMTK1 SRSF4 S100A2 CLCN3 CHIC2 TNFRSF1A BHLHE40 MYO1E DDX20 GNPTAB AFF1 SLC25A25 ZNF618 ODC1 MAFG UBE2J2 DACT1 DBN1 SERPINH1 SSH1 LYAR PHLDA2 DPP4 GLIS2 SDE2 ENO2 SPRY2 RRP1B CARD10 ZNF688 DSTYK ZBTB7A ZFTRAF1 RNF38 CTPS1 NFE2L1 PHF3 UBTF NHERF1 ZSWIM4 SLFN5 LPAR6 CRY2 JMJD6 CSK SHB ZNF395 MAN2A1 PNMA1 NINJ1 RETREG2 AIDA BRPF3 ADAM9 TGFBR2 USF3 NOB1 CDR2 CTDSP2 TTC9 OTUD1 CTCF CDKN1A NIP7 CD59 RETREG3 SOCS3 SIM2 NOP2 FOXC2 OSER1 ZRANB1 YWHAG MIEF1 STX4 TSC22D1 GDF15 VPS4B RORA AKIRIN1 LTBP1 FOXC1 PODXL LFNG MYPN ALKBH4 WNT9A ABTB1 CABLES2 FAT4 TIMM22 ELF2 TPRN SORT1 NOP56 DTX2 IRS2 TFPI TSHZ3 YBX3 ZC3H12A ITGB5 PCDH18 EPHB4 MUSK RAB11FIP5 MYF5 GTPBP4 VGLL3 STK40 MICALL2 ZFHX3 FGL2 ZNF787 HEBP2 LIMD1 CRBN TBC1D15 NAB2 PURB MIEF2 FAF2 RPF2 ZC3H4 PGAM5 PDIA4 FHL3 TIGAR CCDC137 NAB1 ARF6 DST PSD3 EEIG1 YIPF4 RRP36 RAPH1 RFLNB DUSP11 KIRREL1 POLR1F NUMA1 CDKN1C CBL ADAM17 ZBTB2 HERPUD1 SRSF7 SPARC PER2 SH3GL1 MTA2 VPS37B FHOD1 SAP30BP PNRC1 TNFRSF10D YPEL5 TBC1D8 MAP2K3 IFI16 PPM1F COL1A2 CLPX MED30 CIRSR PLXNA1 EEF2 ARHGAP24 KLHDC3 TIPE1 AKAP9 KITLG PHRF1 SYNE1 GORASP1 SERAC1 RTL6 PHLDB1 COTL1 PINK1 KCNIP3 ELK3 STRIP1 IL1R1 AUTS2 ZNRF3 CABIN1 REPIN1 WRNIP1 EDNRB BAG3 NRSN2 SOWAHC HIBADH CERS2 RANBP2 TNFRSF19 NDST1 SHF MRPL52 SESN2 ZBED1 LIG4 KLF16 GAREM1 MAP4K3 CCND3 MYF6 SGMS1 TCF20 TMEM86A TOP2B CSF1 SLC2A1 PPP1R13B PPP1R18 PLIN3 UBE2D1 TFAP2A CES2 AJUBA VEZF1 IDI1 R3HCC1L DTX4 SOCS5 FHIP2A CHMP1B TRIM38 POM121C KANSL1 ANKLE2 TTLL11 SH3PXD2B IKZF5 LRPPRC LIMK1 ZNF703 LARP6 SDCBP PRR5 CEMIP2 BRF1 RTKN ARNT2 SLC25A32 PDPR PDGFC CASKIN2 ARHGDIA ATP2B1 KCTD11 TBX3 EIF2AK3 KBTBD2 VKORC1L1 STK10 METRNL RHOBTB1 PHIP OGT RCE1 PRR16 PLEKHH3 LTV1 CHSY1 GBP1 EPHA2 TRMT10C ZKSCAN8 EPS8 ERN1 CDK9 KLHL42 TTYH3 MAP3K1 CXXC5 YARS1 TFE3 PAK1IP1 SEC23IP KDM3A LETM1 KCTD15 FBXO8 DIDO1 TMEM41B GIT1 SND1 SZRD1 HEY1 IL17RA DUSP10 FN1 SNX18 RBM12 PTEN CAVIN2 DOK1 STK17A HES6 HMGCS1 GZF1 MSC AHR HDAC7 MAT2A BROX POLR1G BPGM GLCCI1 CHMP4B VDR MTSS1 CEBPD ANKRD28 FNIP2 HBP1 WDR5 ZNF436 JMY PDE12 PLD6 PLAG1 SOX4 CDC14A ANKZF1 RSRC2 MANBA ATXN7L3 FAM110B RHD DESI2 UBL7 MYOG TNPO1 TMEM42 HNRNPAB CBARP EDC4 CFAP157 CDC42EP2 POP1 ZNF335 ADRB2 ATG13 AFP PSEN2 PLCG1 COBLL1 STN1 FOXP1 NOA1 PIK3CA DDX17 PISD WDR48 PIK3CD ZBTB8A ARPC5L PIGT BMF PPARGC1B CBFA2T3 LASP1 LURAP1L HMOX1 RAPGEF5 DNTTIP2 TOPORS ENC1 HBEGF FBXL3 MAF SLC3A2 WDR1 DOK7 PROS1 DCUN1D3 CELF1 PPM1A DDIT3 CNOT6 TIGD5 HLA-E YTHDF1 RRP1 LEPROT FBXO30 AHRR VPS18 ZEB2 TIMP2 IRF2BP1 GPSM2 RDH13 KDM5B RRBP1 BTBD6 FLYWCH1 VCL ATRN TGIF1 HNRNPL ZNF318 KIAA0232 LRIG3 SLC9A1 SOX9 ATP10D MYO1D IRF1 ADRA2C SAT2 BAIAP2 CARS1 ADAMTS4 SPSB2 LGR4 PI4KB STIP1 FBXO34 DNAJB2 SOCS7 PPP1R10 NECTIN2 DYNLL1 NOP16 SLC43A1 C11orf24 FBLN1 PRKCD TACC1 OSGIN1 KIF3C PNPLA3 LITAF BAZ2A BAK1 CSPG4 ARHGEF40 ESYT1 ANTXR2 ZNF697 H2AX PAX8 KCNQ4 BICRAL TMEM50A YWHAH TXNIP LRRC41 KLHL38 MVD IER2 EHD1 SF1 ATP6V0A2 AKR1C3 GAS1 EIF1AD ZNF584 ZFP36L1 IRF2 CENPC TENT5B MIDN CRIPT HNRNPA0 PUM2 ZNF468 DDX21 DDIT4 BCOR RHOG CDKN1B TMEM11 PTP4A2 BBC3 HEYL HLX CCNL1 SERP1 OPTN APLN LARP1 SAMD4B KCNJ2 SPATA13 ZBTB24 DYRK2 MAX CPSF7 LRRC8A ABI2 STAG2 NR4A1 SH2B2 RBM48 SLC52A2 FERMT3 C11orf68 DKK1 HIF1A PNN MOB3C FBN1 SMURF2 PFKFB4 ST3GAL2 FMNL1 TUBA1C PHOSPHO1 UBXN7 HES4 KMT2C ANKS1A DNAJB6 ZYX NEDD9 BTG1 PSMD11 MAP7D1 NR1D1 KLHL41 GSE1 CRTAP GCNT1 PDS5B SEMA4C SPART H3-3B PDCD11 SAR1A ING4 CLIP2 SKI CREB3L1 ZNF555 HES1 GPBP1L1 FRK TLE1 PEX2 BCL6 GATAD2B FGFR1 TAGLN INTS6 NPLOC4 CD276 SQLE MLF2 ZNF513 SPRY1 MARK2 NCOA5 B4GALT1 INTS15 HNMT TCP11L2 INKA2 ZNF740 SREBF1 WDR45B CHST3 MAST4 CNOT6L CDK5R1 SMAD3 PLAT SMURF1 C19orf12 TUBA4A HMGCR ABHD17B HMGN2 CFL2 HMBOX1 MRTFB GASK1B KRTAP1-5 RALBP1 ITM2B SERTAD1 LRRC59 DUSP8 COL5A2 SNX11 DGKD RAI1 LOXL2 ZBTB11 EAF1 PLEC ATF5 HOMER1 ACAT2 CDON SMARCB1 VPS36 CACNB1 BNIP3L SLC25A44 SAMTOR RAB23 KRT80 USP19 JUP SAMD1 OGFR TRIM35 TGFB2 ELL2 BICD2 AP5B1 C9orf72 MIDEAS SMG5 NOTCH2 SPRY4 ARRDC2 TMEM233 IGFBP7 RARA STARD13 PDCD7 GPAT4 CCDC8 ATP1B1 CCDC28A KCTD10 IRS1 MAP3K11 THAP7 GLUL THBS1 IWS1 COL3A1 ICMT TP53INP1 RNF4 LRRC57 PAX3 PPM1K PGM2 SAV1 LDLR CLK1 EHD2 PJA1 TRMT1L AHNAK SPATA12 NR4A3 ZNF786 NUAK2 EFNB2 SNX9 GABARAPL1 UBE2Q1 MED22 UHRF1 HAS2 FOXN3 DUSP7 DNAJB1 RERE NNMT GBP2 SKP2 RAC1 LTBR PDE4DIP AEN EVI2A PMAIP1 ZBTB21 TSPAN14 TNK2 PLK3 FCHO2 CHRNG STAMBPL1 ERRFI1 UTP25 ATXN2L ATF4 RAB11B SLC61A1 ARMCX1 C1S ETF1 CCNDBP1 ZFYVE1 FGFRL1 NOG MCM7 TEAD4 PPRC1 ARID5B TAOK2 WDR20 SERPINF1 TLE3 DAPK1 LBH PIKFYVE AMPD3 KCMF1 RBM33 DPF2 SLC12A6 DNAJC6 KCNE4 DUSP5 PWP2 ATG9A SPACA6 PIK3R3 NFKBIE ADARB1 TRAFD1 SFPQ BTBD8 CHD3 CCND1 AGTR1 CTSD TAF5L FRMD6 COL8A1 SGK1 EIF4G1 TUBB FAM222A SYNJ2 DDX5 YPEL3 BAZ2B MICA TLR1 MKRN1 KMT5A FERMT2 KLF11 PRICKLE2 YLPM1 CHPF2 LIAT1 DEPP1 NUFIP2 PDGFRA SEPTIN5 SH3BP4 RICTOR ZBTB46 EHD4 PTGR3 KCNJ15 CAV1 CDC42EP4 LAMC1 DDB1 DVL3 MIER3 RASSF9 MYO1B DHCR24 PDCD4 CENPB NDRG4 TCF3 LZTS2 LCAT ARPP19 IRX5 UNKL AKAP8 LMBR1L DCAF5 RBM15B FEM1C TGFBR1 CHD4 HSPA8 FNIP1 MYOD1 SCAF4 TRMT61A TXLNA RNF126 CCDC51 WASL APAF1 FSCN1 DCAF12 NR2F6 ZBTB10 NIFK ACVR1 PLPP3 ZNF629 DAXX PSAT1 MAP3K7CL AVL9 GIGYF1 PABPC1 PRICKLE3 RAB40C SPHK1 PRPF4 NUPR1 ANKRA2 BCAR3 UBTD2 ARCN1 TUBB4B TMX4 PALLD TCF4 EPHB3 TMEM120B TNFRSF25 SIPA1L3 THY1 DHCR7 TUBB2A KLHL18 WNT5A PAG1 MYLK MBTD1 TDG MRPL17 KMT2D ZFX NUAK1 SLC38A12 TRIM59 CCND2 BBS12 ELF4 UCK2 TXNRD1 PDGFB C22orf23 MAF1 EIF4A1 CSRP1 TMEM214 UBR2 DNAJB9 CEBPB TBL1XR1 SLC38A2 TENT4A PLS3 VASH2 EIF2S1 PLAU MST1 ABHD2 SIK1 ACVR2B TSEN54 TGM2 ALDH1A1 KLF10 AMD1 WIPI2 PHLDA3 OPA3 CRK RBL2 MARF1 CFLAR UBTD1 HNRNPU GPANK1 DEDD2 MORC3 FAM13C ZNF316 ACTN1 MIS18BP1 MTF1 BCL2L2 SLC20A1 FBXO33 FOXK2 ASPNAT GOLGB1 UNC5B ZNF408 RGS2 RRAD BCL2L11 COL11A1 STAT2 SLC2A12 XIRP1 SIX2 ACBD3 MARCHF8 NUP98 POLR1B IGFBP5 NACAD CDC42EP1 RIF1 IFNAR1 GNB4 DHX15 CDH15 ZNF579 WIPF2 FADS3 PIK3R1 DYNC1I2 CTTNBP2NL SLC25A28 ANXA1 AHDC1 SURF6 PBXIP1 DAGLA FRAT1 EXTL3 PTGFR NHSL3 UAP1L1 SLC39A10 U2AF1 TCF7L2 SRRM2 NDRG1 YTHDC1 RUBCNL KDM7A TRIM63 IRF2BP2 ETS2 TFAP4 B3GALT2 G0S2 CDR2L CREB3L2 AKAP13 TBL2 ARFGAP3 RNF145 INSIG2 UBE4B DLGAP4 RBM24 KPNA2 RMND5A ZNF503 SERINC1 MMP2 DYRK1B CAND1 TAMALIN SH2B3 RAD21 ATG14 NBPF10 PER3 GALNT15 RHOBTB3 SKIL ZBTB18 ASF1A SRRT AGO4 IGF2BP1 SLF2 BCL9L TARS1 ALDH3A2 UBL4A SIK2 FOXO1 EIF2S2 PRKG1 ARID1A HERPUD2 PDE5A MYADM AOPEP EBP MPLKIP MXD4 EID2 RBM39 RUNX1T1 NFE2L2 ZNF598 CCDC80 OGA PIM1 ASB6 ADCY9 PELO CYBRD1 ALDH18A1 DDX3X TM4SF1 UHRF2 FBXL20 SEMA7A HDAC5 CEP170 NPAT ULK1 WAPL CILK1 PDXK KBTBD6 SMIM14 MEX3A PDZRN3 LMNB2 PUS1 NACC1 ABCC5 ZNF512B CSNK1D IFFO1 LAMP2 BAZ1B KRAS MECP2 ZNF668 TNS3 ZBTB7B ZFP36L2 VGLL2 YTHDF2 CD34 UBL3 ASNS PLEKHF1 PIP5K1A CYTH3 ST8SIA4 DDI2 PTRH2 CREBBP STK17B CPD MAP2K7 TMEM182 SDC1 SRSF2 BANF1 EMILIN1 MAFA DUSP3 PGM2L1 RAP2B FBXL19 HSPB8 PHLDB2 PMEPA1 RGCC IPO13 MTCL2 ALB CBX4 DCLRE1C TEAD3 CDC42SE1 USP2 PDLIM4 LZTS1 TRIM47 BCL2L13 DNAJB5 PPP1R3C RNF40 PCDHGC5 NIBAN2 USP10 FAM217B TWIST1 MNT BAHD1 EAPP SIRT7 DHX40 SLC25A22 TBC1D10B PRDM1 MARCHF3 CCNG2 IGDCC4 TSG101 ID2 LIPG DMPK CIC JPH2 MARK4 DPYSL2 TBC1D5 GPT2 IP6K1 GRN PEG10 SMARCD3 ERF ACLY KDM6A MAFK DPYSL3 SNN AARS1 UTRN HOXA5 RANBP6 ZFHX4 TIPE3 MAT2B SERTAD3 KLF3 PTPRG CREBL2 FOXO4 KLHDC2 CAMKK1 NF1 LAMA5 INF2 SLC30A1 PTCH1 GPSM1 TBC1D10A TRAF3IP2 FAXDC2 CXCL12 COQ8A HARS1 ZNF510 FAM78A URB2 PTBP1 CUL4B NUMBL AGAP3 PHF23 SYNPO2 LAMB3 GPRC5B PCMTD1 ACSM5 EYA1 CDV3 SESTD1 TPP2 PIAS4 TNFAIP2 PER1 NOTCH3 MINDY1 GRWD1 CEP85 ATXN3 GNS SMARCAD1 BICC1 KLHL24 C1R E2F4 LRRC42 SMYD4 SHROOM3 PUM1 CHD6 PLPP1 CEP68 CAMSAP1 RIPOR1 CLSTN1 FBLIM1 DYNLL2 VGLL4 DLL1 DKC1 NFIC KMT2A RAB11FIP1 KLF6 WBP1L RMDN3 MICALL1 COA7 SMAD9 EZH1 ADAMTS2 RGS4 CAVIN1 RNF139 LSM14B MTMR12 MLPH HK2 MCL1 UBN1 DCUN1D4 DDX42 FHL2 BMP4 GOLPH3L SEC24A SYNC ZNF217 BHLHE41 ZNF48 GFRA1 TLE4 BAG5 TAF13 TXLNB GATAD1 TRIM16 MAP3K14 CAPN15 RC3H1 PWWP2B HMGXB3 UBAP1 SRRM1 APP DDR2 HNRNPF FOSL1 SPEG MEX3B FST ANTXR1 LCA5 RABGAP1L SART3 DNAJA1 CPEB4 TUFT1 PRMT2IP VCPIP1 FBXW5 RGS3 NES JADE2 BEND7 CCNJL ARL4D PAPOLG AMER1 CORO1C BCL3 CRNKL1 KLHL25 PHF21A KLF5 SPEN THRA BTG2 GMNC FOXP4 PEAK1 GNAI1 PCDHGC3 POM121 UBE2S TMT1A CEP85L MKNK2 ZNF608 AXIN2 GAS2L1 PROX1 CKAP2 MXI1 SAP30 SLC66A2 CNOT12 INHBE FOXO6 MN1 PPP1R15B RIN1 KCTD5 TGOLN2 KHNYN TMEM200A FAM20C FGFR4 SLC19A2 DAB2IP PKP1 SRA1 KDM6B PMP22 USP53 PLSCR4 LUZP1 BOD1L1 ABHD4 DUSP14 RDH11 ATP6V1A MLLT1 SYTL2 MSMO1 SUMF2 TRIM23 HMGB2 SOCS1 SSH2 WDR81 SLC4A7 SYDE1 PLEKHA6 TOMM40 TOB1 ATOH8 DMBT1 ANK1 PTPRU ZNF394 TMEM64 PPP1R15A MXD1 MTRFR MET TRIM62 SH3TC1 DIRAS1 TOB2 BYSL TADA2B VASP TOP1 FAM117B KIF1C MTHFD2 BRD8 KSR1 ZNF622 NBPF1 VEGFC SRSF5 EPC2 LMO3 ASS1 WDR26 GALNT7 MEGF10 CLEC2B IGF1R JDP2 CCDC85B TRIP6 ZNF521 IL4R CCDC90B ARID4A RAB11FIP3 KIAA1217 RRS1 GDNF PXDC1 SLC12A2 SLC7A5 PAAF1 KLHL22 DDAH2 BCAR1 EFNB1 CNOT8 EIF5 ETV4 GAB1 PLEKHA2 BLCAP TMCC3 TTC34 PLCB3 RIN2 ARRDC3 ZNF275 SESN1 TLCD3A GPC6 DOK3 EBF3 ERCC6 NECTIN1 THAP11 PRKAG3 FRMD8 ARK2N NCS1 LSG1 SBNO2 JMJD1C MECOM IP6K3 REV3L CEBPG TERT NTAN1 AKAP1 ACOT11 TTL TRIB3 USP36 TP53RK CNP CTSB CLIC1 CHMP6 SNAI2 PPARD DAG1 IQGAP1 UBE2B RCSD1 VMP1 LAMA2 WLS CST3 ITPKB GNAZ NOL6 DAPK3 SYNPO HAPSTR1 TBC1D2 MAP1S PPFIA4 KCNS3 ENOX2 MYD88 ERFE TNC TSKU FBXL4 SMTN CLDN5 ZNF146 CITED2 PDLIM7 BCORL1 TRIM65 PCBP4 NISCH KAT6B BACH1 NCAPD2 PPM1D CBLB CNKSR3 ST3GAL1 AKR1C1 BTN2A1 RB1CC1 CD82 FASN DRAP1 GATAD2A MDC1 ITGA7 MAD2L1BP FBXO32 GAB2 STARD7 KLF7 KDM5A LRP10 TESK1 MT2A LRRC4 ITGA3 SLC39A14 PHAX TIFA ANKRD34A MBNL2 RGS16 TANC2 IFFO2 NR3C1 NOTCH1 JCAD SRC CREBRF POGK PTGER4 BRIX1 TMBIM6 SIX1 TNPO2 TFEB TERF2IP MYCL ZBTB44 HSD17B11 OSR2 JAG2 MSX2 RASD1 MAPKAPK2 MCU HOXB2 TBC1D9 CRKL RUNDC1 SWAP70 PPM1L PLEKHG2 P4HA2 RNF103 MARCKS TET3 DLC1 SLC7A1 WDR33 MBD1 PITX2 TRPS1 STC2 BCL2L1 CEP170B SYF2 DDIT4L ADAMTSL4 ZFAND5 TEX2 CCDC50 UBC DOT1L BBS10 DAAM1 TFDP2 FBRS MVK XBP1 SP100 RALA PIK3C2B GLMP ACTG1 PPP1R9B PLEKHO2 KANK1 PELI2 WDR43 NBR1 RCOR1 SLC1A4 RAB15 TMT1B ARHGEF3 BTD RFX7 CMTM3 VEGFA DAB2 RUSC2 NR1D2 HSPA1A MARS2 CCDC86 UBE2H FZD8 CUEDC1 PPIF PHLPP2 DOCK9 NSUN2 MAP1LC3B CD55 ZMYND8 KREMEN2 ANKRD52 GADD45A ASXL1 PITPNB RSL1D1 COL12A1 RHOB TLR4 SRF TPST2 CDIPT TBC1D17 HAND2 INSIG1 ZCCHC10 MYLIP PTGER2 NOL9 MXRA8 TP53BP2 NACC2 CBX6 INSYN2A SUZ12 MARCKSL1
Column: 13073_2022_1036_MOESM10_ESM.xlsx-Muscle_IGF1-Gene

Genes (179): IRS1 VCAN RUNX2 CAV3 PHC2 ENC1 DENND2B CDON ZCCHC14 SOCS5 CHD9 MSC PDCD4 MET MDN1 RBBP6 LTBR CALR PPP1R3C ACHE ETV5 UGCG ETS1 FHL3 NOCT NR1D1 HNRNPF NAMPT MICAL1 FOSL2 GLUL CSF1 PDP1 PIM1 ABHD17B CORO1C SOCS3 RASD1 BCL3 APP PPARD STRN3 DAB2 MARCHF3 PRICKLE2 CASP4 TGIF1 PLEKHF2 NFE2L2 CAVIN2 SAP30 DUSP10 IL1RAP SOD2 OSMR E2F8 REV3L WWTR1 TAGLN KDM3B SLC39A14 DNAJB1 PTPN21 UBE2E3 MCL1 COL1A2 ADRB2 PDIA6 TEX2 FOXO3 SECTM1 TSC22D3 ACACA ETV6 MAP3K4 PLPP3 IL4R AFAP1 MIDEAS CLTCL1 CEBPD ERRFI1 ANXA6 NOTCH2 STRIP2 DTX3L TBC1D2B PHLDA1 BASP1 FBXO45 DMBT1 TNFRSF1A IVNS1ABP SHB ABL1 TJP2 ERAP1 SOCS2 USP11 BRD3 TCF12 LURAP1L ARL4C MYLK RUNX1 VMP1 P4HA2 HIF1A APOL2 AKAP9 TRIM69 ITPRID2 ESYT1 JUN IFI16 MXRA5 AHR PLS3 SMAD3 ARID5A SPSB1 ID2 UBE2W STK17A NRIP1 CTSL PAK1 TGFBR1 STAT3 CDKN2B PLEKHO1 CDKN1B NNMT TNFAIP8 COL8A1 A2M EIF4A1 PROSER2 MBP DOCK9 LIMS1 A4GALT PHF12 HDGF TRAF3IP2 UBE2J2 ASNS ITGA7 PLOD1 IL1R1 LARP6 ACTB SPEG ADGRG1 CRIP2 NEK6 CYP1B1 RHOBTB1 KMT2E SYNE3 DUSP4 COL5A1 PLAT STOM KIFC3 SLC1A5 MCU FNIP2 COL1A1 LZTS1 URB1 FN1 CD44 MRTFB IL6ST MEF2A CEBPB ALAS1 KMT2A
Column: 13073_2022_1036_MOESM10_ESM.xlsx-Muscle_IL-6-Gene

Genes (1901): ZBTB7A MYLK SNX18 FZR1 WDTC1 MICAL1 TRIM32 PUS1 IGFBP7 SIRT7 MARCHF3 PAIP2 DAG1 PPM1F CDIPT TANK WDR5 ZBTB24 COQ8A DLGAP4 DYNC1I2 EHD1 TAMALIN BCL2L13 FZD8 NUMBL FOXC2 USF3 ZNF408 ELK3 COBLL1 CDC14A MGAT1 UBXN1 PABPC1 RGL1 CHD1 ELL2 PLPP1 CDKN2C LRP6 PTP4A2 LMCD1 NUCB1 ACTN4 PCDH18 NEDD4L DYRK2 PPP2R5B KBTBD6 TGM2 TAF5L NF1 RNF146 UBE2J2 TMEM41B TANC2 PPP1R15B H3-3B FILIP1 CCDC28A FMNL1 ETV4 CMIP ZBTB11 KMT2C FTL ZNF513 DCAF5 PLCB3 ST3GAL2 PIKFYVE ANKRD28 NDUFAF4 FOXS1 GOSR1 TCF4 TSHZ3 KIF2A NIP7 MCOLN1 BAG5 BCL3 ZNF668 UTP18 HDAC7 HPS4 ZNF574 ARID1A SPACA6 CYB5D2 LBH TESK1 ARHGAP24 PIP4P1 USP53 SNTB1 TRAFD1 TENT4A MAF1 FLYWCH1 RAB11B STK40 LAMA2 CRY2 ZDHHC3 IFIT3 DUSP7 HIP1 CBX6 HES6 KIAA1217 MXD1 IRF2BP1 RSPRY1 VEGFC ATP8B1 METRNL RHOB TRIM63 PDXK PYGO2 MARS2 PDPR UBL7 BCAT1 OTUD1 P2RY2 KDM6B THOC5 SDCBP CBL RGS2 JUP SH3GL1 MTMR3 PEG10 DNAJB6 TFAP4 PEDS1 TRIM62 PMP22 STARD7 FERMT3 NOB1 AKAP9 CSPG4 C1R ABCA1 FBXO30 FOXN2 CREBL2 TRMT61A INHBB GJA1 SLC25A4 RGS3 SND1 C19orf12 AKR1B1 SLC25A44 REXO2 FOXK1 ATXN1 HES4 PRKG1 DYNLL2 SIX2 SLC25A25 RAB40C EP300 FCHSD2 PTP4A1 CTSA E2F4 ST8SIA4 SIK1 FBXL20 ERF CBLB LRRC8A CDK6 NOCT ZNF395 CDK19 OPTN MAP2K7 UBTD2 TLR1 CREBBP UGCG ARID5B HNRNPU GPN2 DNAJA1 SNAI2 SOCS3 UACA ARC LMO7 ZYX WDR48 CPSF4 UBTF SOX9 ZNF688 GFRA1 CD34 MYF6 LIF BCAR1 EEF2 STX4 FAM117B GPC4 FOXO4 NOTCH1 HAS2 SGMS1 FLCN SDE2 TMCC3 MYO1E CELF1 NOTCH2 PIAS4 KLHL28 PEAK1 KLF13 RBL2 GBP1 MKNK2 RDH11 DUSP2 KLF4 IDI1 TNK2 MSX1 RASD1 BAIAP2 LCA5 TGFB2 TCEAL9 FAR1 PHF23 ZNF786 CHRNG EIF4A1 BRD8 PLEKHJ1 COL10A1 ZNF672 KCTD15 RAPGEF5 TMEM182 THRA GDNF SERTAD1 MAP4K3 KCNQ4 SAV1 ATF7IP PSD3 BRPF3 AUTS2 PMAIP1 RASGEF1B NOG ACTB DAGLA SEH1L MCM7 LRRC42 ZKSCAN8 CDK9 MIDEAS RICTOR ZFP36L2 TGFBR2 MYOG DDX20 UBAP1 KRTAP1-5 YWHAZ TRPS1 GFOD1 SRSF3 PRKAG3 TRIM38 GATAD2B TDG ICMT LIPG RIOK2 EEF1A1 PBXIP1 LAPTM4A PCDHGC3 SPINDOC SNRNP200 CDCP1 STC2 MIIP TNFRSF10D NHERF1 FBXO45 PIGG YBX1 CNKSR3 SAMTOR TUBB4B NIBAN2 BICRAL PBDC1 MGME1 CEP170 CACNB1 KLHL25 THAP11 CLK4 TMEM64 CEBPD SLC4A7 MBTD1 FHL2 SRF ANKRD50 PAG1 AFF1 BBS12 B4GALT1 FRMD6 HMGA2 MNT RNF38 SMAD3 MINDY1 DOT1L CHIC2 BLOC1S2 MRM2 WNT9A CDH13 INKA2 IRS2 ZNRF3 PCBP4 STING1 MTHFR AIRIM HNRNPUL1 RBM33 RHOBTB3 RNF145 RALBP1 PIK3R3 ANKLE2 CDR2L SHB CDKN2B ARHGAP28 TLCD3A LRP10 AXIN2 PIP5K1A CBARP NUAK2 PFDN4 CRTAP KDM5A PAX8 EPC2 SRSF2 TNFRSF12A TPST2 SKI BHLHE40 TMBIM6 FBRS TIMM10B GMEB2 EYA1 AHR ASB6 INSR SF1 NBPF10 LDLR TIGD5 NFKB1 GLG1 ZBTB21 TNFAIP8 COL25A1 TET3 CDV3 CNOT6L KPNA2 R3HDM2 TXLNA CCDC50 OGA CIRSR HSPB7 PBX3 PDGFRA SYDE1 CD99 MAD2L1BP GPANK1 UBTD1 STAG2 SLC1A4 AGAP3 FADS3 XRN2 RAD21 MLPH EHD4 PLEKHA2 IFFO1 PROS1 CIRBP IER2 SLC12A2 PTGFR STARD13 SLC35A4 PPP4R3A HMGCR ZSWIM4 ZBTB2 CTTNBP2NL CCND2 DNAJC6 KIDINS220 INHBE ACHE RUSC2 SMG5 SHF ZC3H12A FBLIM1 EPHA2 SLC20A2 DLGAP1 SLC25A11 ESM1 MIDN KLF7 ADAMTS2 CEBPG TFE3 UBE2Q1 CRK ITGB1 MAP1S N4BP3 EVI2A NOTCH3 MVD JMJD6 KHNYN DHCR7 CES2 HSD17B11 TRIM35 IGFN1 SDC4 ZNF555 FDX1 FXR2 SAR1A FBXO32 MIER3 IQGAP1 JMJD1C TENT5B NACC1 CASKIN2 IP6K1 RERE IRF1 RPS3 PTMA SLC19A2 TMEM50A MFGE8 ATXN7L3 FXR1 MTG2 MAPK6 DHX34 TRIM16 TRIM65 ZNF618 HOXA3 TMEM123 TMT1A ADARB1 TGFBR3 HDAC9 ODC1 NFE2L1 RDH13 DUSP8 CBR3 TP53INP1 STRIP2 ZNF121 CCDC85B AKAP12 TIPE3 TMEM245 VPS18 YWHAG ACTC1 MYO5B RIPOR2 ZNF468 ACAT2 CSF1 MYL2 STAT2 AMIGO2 DNTTIP2 CDKN1A TMEM86A FOXK2 TIGD2 CNOT12 TNPO1 PHF21A ELF2 APAF1 IFFO2 CUX1 ARRDC2 RPL5 ARNT2 GPBP1L1 MYOD1 C2CD2 RNF4 HNRNPF PITX1 FAXDC2 NOP2 NOP16 AJUBA TNK1 PIK3R1 TMEM59 SPON2 PUM1 ALDH3A2 GLIS2 COL12A1 HLA-A ZNF316 BAZ2A POLR1F RIN2 COL8A1 FZD4 ING4 KAT6B SETD1B PTCH1 TMEM87B SYF2 PGP SUN2 THAP7 SMAD9 TMEM70 TNC LONRF1 CAVIN4 MARCHF8 DTX2 ANXA1 WDR43 SEMA7A ARHGEF40 GSPT2 SPARC GBF1 SERTAD3 FBXW7 YTHDF2 MUSK SEPSECS HAS1 KDM2A DNAJC2 MAP2K4 TFAP2A SP100 KNSTRN LARP6 BCORL1 SLC25A28 GAB1 CIC CSRP1 SWAP70 PLSCR4 KCTD3 FAM222A PRDM1 CLCN7 ANKZF1 BOD1L1 PDLIM3 CITED2 PRICKLE3 FAM120B CALD1 DLK2 ZNF787 DDN HELZ SMG7 MCM2 KITLG DNAJB1 NT5E SGCB DOK3 ATF4 EIF1AD KMT2E CNOT8 TEAD3 ARRDC3 IWS1 SPRY4 STK10 RPS2 EFNB1 VPS52 GSN IRF2 LRIG1 MAP4 RETREG2 AGTR1 SYNJ2 ITGA10 DCAF12 TJP1 HNRNPA1 FSTL1 CDC42EP1 PHOSPHO1 LPAR4 CYTH3 BTBD6 TP53BP2 PPM1K WDR81 TNIP1 RTL6 EPHA7 ERRFI1 MED13L XPO6 CALHM5 SREBF1 BSDC1 ACVR2B KCTD10 PWWP2B CALM2 ESCO1 BRPF1 ARFGAP3 UTP6 KDM3B UAP1L1 CLSTN1 BTBD8 CDC42EP4 UBP1 TIPE1 SAT2 PHRF1 SYNE1 BMPR1B MTCL2 INSIG1 NUMA1 ERFE THBS1 KBTBD2 PRICKLE2 DCN ATXN2L GPRC5B KLHL26 MPHOSPH10 WDR75 SPATA13 RAB13 UQCRFS1 CYB561A3 UHRF1 PCF11 FGF2 AFG2B PINK1 NOP58 SNN AKIRIN1 MTURN ZNF629 LIG4 TIMP2 ATXN3 SLC66A1 BAG3 PLEKHF1 PIK3C3 KCNJ2 DHX40 AKR1C1 GATAD2A ACACA LTBP1 MAFA ADAMTS4 SRSF7 GLCCI1 UBN1 VEZF1 RRN3 TUFT1 FBXO34 WDR19 ANK1 MXRA8 MICALL1 PLAU MECP2 MAP3K7CL SIM2 UBE4B TBC1D24 PHLDA3 MAX SMARCC1 PLAG1 FBXL4 RNF26 NOL9 ZNF576 TOMM40 ADAM10 RCOR1 CREBRF AGFG2 ACLY LIMD1 KCNS3 MARF1 MKRN1 EAPP HOXC9 ZEB2 NOL3 HDAC5 XBP1 ABHD4 UNKL CCNG2 WNT5A PCMTD1 UPF1 FGL2 TTC9 TMEM201 R3HCC1L MLLT3 PPRC1 TRIM27 HIF1A ZNF608 HLX CSNK1D RRBP1 RELB NDST1 DDX21 ZNF598 PPP1R18 PLEKHF2 ASPNAT UTP3 POLR1G RASSF9 GCNT1 CLEC2B WARS2 SIK2 DDIT3 RBMS2 SYNC HOXA5 CKMT2 LZTS2 RNF141 TFPI ZNF521 FLVCR1 ATG13 SESN1 ZNF318 INHBA BTN3A2 RPS11 TUBB2B GAS1 SERINC1 ITGA3 NNMT RBM39 FSCN1 ITGB2 SOCS5 RAB31 DOK1 RRP1B CRTC3 SLC43A1 UBXN7 ZNF768 CCDC8 MDN1 HBP1 PTRH2 YTHDF1 TCF12 SLU7 FBXO33 EID2 PPAT UBE2H FCHO2 ZNF740 CENPB EPS8 ZNF655 COL11A1 IRS1 XIRP1 ENC1 SYNPO2 MAST4 IGFBP5 TBC1D15 DNAJB5 BLOC1S4 SERPINH1 REV1 SLC44A1 UBL4A C11orf68 MAP7D1 ZNF146 HOXB2 NOP53 BICD2 COPA BRF1 SLC39A10 GGT5 ZBTB18 ADRB2 ANTXR1 DLC1 NUPR1 SH3KBP1 GBP2 CXCR4 CREB3L1 MOB3A ABTB1 UTP4 ZNF503 TSC1 MXD4 PACS1 A4GALT ATOSA POLR1B TUBA1C LGR4 TACC1 CDC42EP2 ZBTB44 DDIT4L SASH1 NOP56 PDGFB BMP4 AXIN1 KIRREL1 ARID4A GZF1 TP53RK DESI2 SH3PXD2B TSKU CREB3L2 CHD2 TSLIG3A FOXO3 CST3 ARHGEF6 PIGT SURF6 PLK3 INF2 GNAI1 TSPAN14 CHST3 CHPF2 NACC2 TARS1 HIBADH TAF13 PATL1 SMIM14 MACO1 FAM78A PXDN GPSM2 RPLP2 CBX4 FRAT1 PEX2 CCNJL AHCY ORAI1 LRWD1 PAXIP1 EXOC4 INTS5 CLU ZFC3H1 C2orf69 PEX13 PITX2 C1S PPM1D DIRAS1 KCMF1 ZNF202 RRS1 ARCN1 ZBED4 TAF8 SLC3A2 UCK2 MXI1 WASL SUMF2 ZNF24 VAT1 DDX5 EZR INTS15 MAP2K3 CEP170B NOAZFP DOCK1 SLC7A1 RGMB TIFA CDCA4 MEX3A BTN2A1 ATP1B1 JAGN1 DAPK3 DLL1 ASNS RETREG1 NAP1L5 NUP98 BCL2L11 HNRNPAB ELF1 USP36 SEC16A PALLD SLC25A6 BLCAP PKD2 FHIP2A NR4A3 GPATCH8 CAMK2A TBC1D2B TXNRD1 TNFRSF25 TM4SF1 SLC38A2 TCF3 TADA2B MMP2 KLF16 EIF4A3 DNAJA4 TTYH3 UBE2B PELI2 RUBCN GTF3C4 HDLBP APP FAM8A1 CHMP4B GDF15 BZW1 MAN2A1 CHD4 ACSS1 SNX19 FAT4 SLC20A1 RAP2C WIPI2 VLDLR CRBN CYBRD1 AGAP1 SPOCK1 NIFK PSAP MIS18BP1 LZTS1 RETSAT RBM48 FRMD8 ANKRD34A PTGFRN RUNX1T1 PPP1R9B PHLDB1 RHOG FASTKD5 H3-3A LARP4B TAOK2 OTUD3 SERPINF1 CMTM3 CARD10 PDE5A CLIP2 IL1RAP SMURF2 MEGF10 KMT5A KIF3C LYAR SPHK1 SIPA1L3 MCL1 HIF1AN GADD45A DKK1 PHAX MVK CABLES2 SH3TC1 HOXC13 PANX1 PPIF BACH1 CKAP2 SAP30BP CRNKL1 DUSP14 SH3BP4 RPL4 SURF1 ZNF865 VPS37B DOK7 NIPA2 TMEM88 KLHL18 CCN2 YTHDC1 OTUD7B HSPA9 VGLL2 PURB CSNK1G1 VASP LMO3 FHL3 CDK5R1 ARHGEF37 KLF10 KIAA0319L BCL6 CHAMP1 ATP6V0A2 GIGYF1 ADAM9 BAZ1B RARA NECTIN2 NID2 PER1 CSNK1E RNF103 PIP5K1C NCAM1 EDNRB DDI2 SESN2 STX6 GRPEL1 NCOA2 ID3 BORCS6 LTBR MBNL2 KRT80 CLIC1 CD55 PSMD11 DDR2 CHRNA1 CCDC90B UBN2 MTSS1 LTV1 KCTD2 ATF5 PRKCD USP19 GNAZ CALCOCO1 ACSM5 CMTM5 COL1A2 CAMKK1 VPS39 CENPC ZBED1 CDC42SE1 RHOC CFLAR POGK PLK2 TBC1D10A RBM25 MIEF1 RRAD TFDP2 AGO4 EHD2 DYNLL1 GMNC TOB2 CPEB4 GNPTAB PDLIM4 UTP25 NR4A1 GPX4 PPP4R1 SPSB2 NCAPD2 BCOR EEIG1 RPL12 FERMT2 ETF1 ATRN DUSP3 TEX2 FURIN SAMD9 GRWD1 CXCL12 RAB11FIP5 SELPLG FZD2 OSGIN1 KCNJ15 OS9 REV3L VGLL4 SLC25A32 SEC14L1 MSRB1 ZBTB46 H2AX ZFHX4 LETM1 WEE1 POLA1 RIN1 MLF2 HERPUD2 PWP2 CCND1 NDRG1 LFNG EIF3F PPM1A CERK ZNF48 JAG2 CSDE1 MARCKS GSPT1 RASSF5 CDKN1B SDC1 DDB1 COL1A1 DIDO1 YWHAH MAFG SPTBN1 YARS1 ZFYVE1 PDE12 TUBB2A ALAD CARS1 MED9 DCAF13 TXNDC16 TBL2 MOB3C IK PRMT2IP ABL1 RHOBTB1 MRC2 NBPF1 NUFIP2 C2orf68 SESTD1 BCAR3 HMGB2 SPRY2 WDR3 MORC3 SH2B2 SHISA9 WBP1L URB2 HEYL MAT2A MYF5 RPL15 LASP1 CCNL1 TRAF3IP2 PPARD LAMP1 ZNF275 PLEKHH3 MAFK DACT1 KIAA0232 CCDC137 GNS SLC43A2 MRPL17 CAVIN1 SOWAHC SMURF1 ERN1 POP1 PRR14L HNMT AP5B1 TFRC COL3A1 SLC52A2 EIF4EBP2 SOCS1 CSK ARRDC4 BHLHE41 ZNF562 RSL1D1 NPAT GPC6 SLC25A22 PNRC1 ETV1 LRFN4 MTF1 TFEB GABARAPL1 FBXL3 SRP14 DPYSL2 PLTP CEMIP2 APLP2 RGS4 FASN BOC SLC12A4 FRK CEP68 PXDC1 AOPEP UHRF2 ITM2B MAP3K3 NR1D2 RNF114 MAP1LC3B AVPR2 TRIP6 CCNG1 CILK1 TSG101 CKS2 IKZF5 NRXN2 PIM1 TLNRD1 BROX PPM1L PROX1 PDCD11 ZNF622 FBXO8 ABHD2 VDR ING2 ZNF480 DEPP1 RPL14 NFKBIE CD59 TRIP10 PDZRN3 TIMM22 DCP1A SPECC1 TRMT5 EBF3 PMEPA1 IGF1R DUSP5 STN1 EDIL3 RAP2B KLHL41 SPRY1 KLHL42 ZNF107 SFXN1 THRAP3 BCAM PTGR3 HIGD1A FNDC3B KBTBD8 AMBRA1 EBP DAB2 CAMSAP1 MYPN ALDH1A1 ACOT11 PER3 NBR1 RCHY1 GSE1 NFYA LEPROT TBC1D17 DEDD2 RGCC FBXL19 METTL23 LRP1 ZC3H4 SH3D19 NID1 PDGFC FEM1C TUT7 SLC16A3 BAZ1A KCTD5 KIF23 SEC23IP TXLNB STIP1 DHCR24 SELENOP ALAS1 TRIM59 TTL DDX3X KCNJ12 CHMP1B AFF4 ATG14 TRIM56 TMEM11 PDXDC1 NAA15 FAM13C NXT1 STK17B KLF5 YBX3 HMBOX1 PPP1R15A PUM2 ALG2 TSEN54 IL4R SAP30 NAT10 ZFHX3 ATF7 PDLIM5 PDE4DIP SERTAD2 NEDD9 SLC61A1 YPEL5 CD276 FAF2 EIF5 TBC1D10B NISCH DPP4 BNIP3L KANSL1 TSC22D1 PRR5 BAK1 PTBP1 ATOH8 CTSD TRIM23 JCAD SSH2 ITPKB STAMBPL1 RPL10 PNMA1 NR2F2 POLR1C TUBA4A MYO1D EPHB4 COL5A2 HNRNPL SSH1 FOSL1 HIPK3 WDR26 ST3GAL1 KLF2 LCAT ANKRD52 TMEM200A TEAD1 KCTD11 BRD3 C1orf216 RIPOR1 PLEKHG2 SVIL PAPOLG TERF2IP SYNE3 RPS6 HMGCS1 FOXO6 U2AF1 RMND5A TLR4 CCND3 MET IGF2 CCNDBP1 GAB2 PARP4 UTRN NHSL3 FOXO1 PEBP1 SLFN5 ANP32E MAF GNB4 SOX4 TPRN ARHGEF2 TWIST1 CRKL TBC1D2 PDCD4 MARCKSL1 LUZP1 FBXW5 PRPF4 PLEKHA6 MSC PLS3 RBM15B POM121C BBC3 TCP11L2 MICALL2 DDX31 RRP36 SLC12A6 GORASP1 ZNF579 SCAF4 MEX3D DYNLRB1 MARK2 SLC25A33 MICA LITAF TSPYL4 KLHDC3 DOCK9 CLK1 FOXP4 SLC9A1 PPARGC1B GTF2H2C MAPK1IP1L UBC PLAT REPIN1 LRIG3 RETREG3 SKIL ARPC5L TGIF1 GTPBP4 PHF3 BTG1 ITPRID2 ITGB5 TBX3 AEN ZNF436 BLOC1S3 RAC1 INSIG2 SLC7A5 TXNIP LSG1 SPRYD7 EIF4B NAA25 FBN1 RPL3 MEX3B ZNF703 HOMER1 PDGFA FOXP1 PAK1IP1 EPHB3 PWWP2A NECTIN1 NSDHL TRMT10C COA7 YIPF3 ZBTB9 OGT POM121 CAVIN2 ABHD17B HMOX1 IL6ST WAPL NAB2 MTHFD2 ITGA4 NCSTN AKT1S1 ITGA7 RANBP6 RPLP0 CRIPT CNOT6 NR2F6 JUND JAM3 PTPRG DTX4 RNF126 OSR2 ADCY9 TGFBR1 ZRANB1 DMD ZNF746 TCF20 RRP9 HMGXB3 ID2 AGFG1 SBNO2 GPT2 VEGFA BYSL EIF2AK3 CHD9 C9orf72 FOXC1 USP2 RCE1 IFI16 TPCN1 RPL7A MTSS2 CSRP3 FSAF1 PPP1R3C ESYT1 CTSB NR1D1 RNF19B GALNT15 ETS2 FST HSPB8 PLIN3 PAFAH1B1 EZH1 MUL1 C6orf47 TLCD5 RBM12 UNC5B PISD TMEM97 KLHL24 ACVR1 IRF2BP2 MRTFB PRDM8 WLS FAM110B PLEKHO2 EAF1 SNX9 SAP130 CHSY1 SLC66A2 LRRC4 C11orf24 IL34 CXXC5 MYBPC1 LIMK1 ARHGAP23 DSTYK PELO ZMYND8 ANKRD13A HSD3B7 HAND2 ZFAND5 KANK1 KDM3A SIM1 RRP12 EFNB2 ASXL2 SPIRE1 ULK1 S1PR1 RHD IP6K3 AKAP13 SQLE RAI1 DDX39B FOXN3 CLPX HERPUD1 ANXA4 AKAP8 ARL4D CDC34 LMBR1L SLC39A14 DUSP11 NUAK1 CARHSP1 ZBTB7B CRTC2 FNIP1 CABIN1 NABP1 NAB1 MAT2B BET1 ZNF697 FN1 KLF6 FBXL5 AMER1 HIC2 BRIX1 DAXX PPP1R37 PVR SEPHS2 TLE4 CMTR2 MANBA AVPI1 GIT1 RPLP1 LRRC41 PI4KB ARID1B HEY1 PSAT1 DNAJB9 KLHDC2 GLUL RAB11FIP1 SRRT KDM7A ZEB1 OGFR VCPIP1 FHOD1 RBBP6 RC3H1 SGTB MEOX1 PLAGL2 CEP85L SLC38A12 LIFR SLC2A1 NSUN2 ITPRIP GAREM1 MRPS30 SACK1G MOCS1 AURKA RCL1 MAP3K14 BPGM GARRE1 MSMO1 GOLPH3L BCL2L1 AHRR JMY ATP13A3 TNFRSF19 TBC1D23 KMT2A ASS1 RABGAP1L FLOT2 ENO2 SMARCA2 ZBTB43 LAMB3 SLC2A12 ITPKC TOR1B BAHD1 DYRK3 JDP2 DDX17 PSEN2 HK2 MIMS2 UBL3 VGLL3 DYRK1B MPLKIP RNF41 SEMA4C ARHGAP27 IFIT2 THY1 HOXC8 CLCN3 TMEM42 FDXR LRRC59 CDR2 ASXL1 YPEL3 UAP1 DUSP10 TNFRSF1A RPS12 RB1CC1 LMO4 SORT1 RBM15 PLCG1 UBR5 MAP4K4 SLC30A1 PIK3CA PHLPP2 LETMD1 RGS16 TMT1B FAM171B CEBPB TRIM47 C22orf23 ZNF217 ZNF649 TNS3 HSPD1 TRIM72 PDK2 TRAF4 PDK4 PLEC TBL1XR1 KLHL23 MTMR12 FGFRL1 SH2B3 TEAD4 TGOLN2 THBS2 NANP PHC2 NIPBL ITGA5 FKBP8 GTPBP1 FAM20C ACBD3 TLE3 MECOM ANTXR2 HLA-E ENOSF1 TNFAIP2 TOP1 B3GALT2 AHDC1 TRAF2 CLDN5 TIGAR GRN STK17A CTDSP2 WDR20 BMF FBLN1 GAS2L1 GJC1 OPA3 PIK3C2B SGK1 HNRNPA0 GAS6 MTA2 CORO1C MAPK7 GPSM1 MAP3K11 VPS4B KCNH3 CTNND1 RPF2 GNPNAT1 LAMC1 CAPN15 LAMB1 CHD6
Column: 13073_2022_1036_MOESM10_ESM.xlsx-Muscle_INSU-Gene

Paper: PMC8925074 (part 9 of 11)
